Paper: PMC6580462
Gene lists read by software from the paper's tables and supplementary files (Rummagene). Names were converted to human gene symbols, whatever the organism studied; row order is not kept.

Column: 41065_2019_95_MOESM3_ESM.xlsx-GTEx_Portal-Table_S3_Association_of_rs9371601_with_nearby_gene_expression_in_GTEx_dataset; 41065_2019_95_MOESM3_ESM.xlsx-GTEx_Portal-Unnamed_1
Caption: Although the BPD risk alleles at rs9**3**  Table S3. Association of rs9371601 with nearby gene expression in GTEx dataset. (XLSX 11 kb)
Genes (6): MTRF1L SYNE1 VIP MYCT1 ESR1 RGS17
